Paper: PMC11442839
Source: Rummagene, which extracts columns of genes from supplementary tables. Genes are given as human symbols even where the study used another organism, and not in the table's order.

Column: JDI-15-1390.nxml-Table_1-Gene; JDI-15-1390.nxml-Table_2-Gene
Genes (14): SLC19A2 MNX1 PTF1A INS GCK GLIS3 ABCC8 EIF2AK3 KCNJ11 PDX1 INSR SLC2A2 GATA6 LRBA

Column: JDI-15-1390-s002.xlsx-PNDM-Gene
Genes (15): INSR ZFP57 ABCC8 GLIS3 GATA6 EIF2AK3 KCNJ11 FOXP3 LRBA SLC19A2 PDX1 GCK PTF1A MNX1 INS

Column: JDI-15-1390-s002.xlsx-TNDM-Gene
Genes (5): SLC19A2 ABCC8 SLC2A2 ZFP57 KCNJ11
